Gene lists read by software from the paper's tables and supplementary files (Rummagene). Names were converted to human gene symbols, whatever the organism studied; row order is not kept.

Genes (20): ALKBH5, ZC3H13, RBM15B, IGF2BP2, FTO, YTHDC2, WTAP, VIRMA, YTHDF3, IGF2BP3, HNRNPA2B1, RBM15, YTHDC1, YTHDF2, YTHDF1, METTL3, IGF2BP1, RBMX, METTL14, HNRNPC
Column: Table_2.docx-0-Official_symbol; Table_4.docx-0-Characteristics
Caption: readers (IGF2BP2, HNRNPA2B1, IGF2BP1, YTHDF3, IGF2BP3, HNRNPC, RBMX, YTHDC2, YTHDF1, YTHDC1, and YTHDF2) ( **Supplementary Table 2**)  The descriptions of 20 m6A regulators described in this study  Click here for additional data file

Paper: PMC9393712
